Paper: PMC4460713
Gene lists read by software from the paper's tables and supplementary files (Rummagene). Names were converted to human gene symbols, whatever the organism studied; row order is not kept.

Column: 1755-8794-8-S2-S7.nxml--Gene
Caption: not only from GWAS catalog, GAD and dbGaP but also by mapping PTM-SNPs and 45**6**  Type 2 diabetes-associated PTM-SNPsPCSK1KCNJ11WFS1C6orf57PPARG
Genes (5): SDHAF4 PPARG PCSK1 KCNJ11 WFS1
